Paper: PMC12478272 (part 1 of 5)
Source: Rummagene, which extracts columns of genes from supplementary tables. Genes are given as human symbols even where the study used another organism, and not in the table's order.

Column: main.nxml-Table_2-Targets; mmc1.xlsx-Table_S14-Unnamed_1; mmc1.xlsx-Table_S14-Unnamed_2; mmc1.xlsx-Table_S14-Unnamed_3
Genes (10): AMT CCDC88B GPX1 MTCH2 NTN5 PPP2R3C PPP6C SLC39A13 SLC4A8 YPEL3

Column: mmc1.xlsx-Table_S7-Supplementary_Table_7_Proteome-wide_MR_and_sensitivity_analysis_results_using_the_brain_pQTL_dataset_from_Wingo_et_al_1; mmc1.xlsx-Table_S7-Unnamed_5
Genes (2114): AACS AAK1 AAMDC AARS1 AARS2 ABAT ABCA5 ABCA8 ABCB8 ABCB9 ABCC1 ABCC8 ABCD3 ABCF3 ABCG2 ABHD10 ABHD11 ABHD12 ABHD14B ABHD16A ABHD6 ABL1 ABLIM1 ABRACL ACAA1 ACAA2 ACAD8 ACAD9 ACADM ACADS ACADSB ACADVL ACAN ACAP2 ACAT2 ACE ACO1 ACOT1 ACOT11 ACOT13 ACOT2 ACOT4 ACOT7 ACOT8 ACOX2 ACOX3 ACP1 ACP6 ACSF3 ACSL1 ACSL6 ACSS1 ACSS3 ACTN1 ACTN2 ACTR1A ACTR1B ACTR3B ACY3 ACYP1 ADA ADAM10 ADAM15 ADAM23 ADAR ADCK1 ADCY1 ADCY3 ADCY9 ADD1 ADD2 ADD3 ADH5 ADHFE1 ADI1 ADIRF ADK ADO ADPGK ADPRHL1 ADRA1A ADSL ADSS1 ADSS2 AFAP1 AFAP1L2 AFDN AGFG2 AGL AGMAT AGPAT3 AGPAT4 AGRN AGT AHNAK2 AHSA1 AHSG AIF1L AIFM3 AK3 AK4 AK5 AKAP1 AKAP10 AKAP12 AKAP19 AKAP8 AKR1A1 AKR1C1 AKR1C3 AKR7A2 AKR7A3 AKT3 ALAD ALCAM ALDH16A1 ALDH18A1 ALDH1A3 ALDH1B1 ALDH1L1 ALDH2 ALDH3A2 ALDH4A1 ALDH5A1 ALDH6A1 ALDH7A1 ALDH9A1 ALG1 ALG11 ALG2 ALG5 ALKBH4 ALKBH7 ALPL AMACR AMPD2 AMPD3 AMPH AMZ2 ANGEL1 ANKMY2 ANKRD16 ANKRD29 ANO5 ANO6 ANXA11 ANXA2 ANXA3 ANXA5 ANXA6 AP2A2 AP3D1 AP5M1 APBA1 APIP APMAP APOL2 APPL1 APPL2 APRT ARB2A ARF4 ARHGAP1 ARHGAP12 ARHGAP21 ARHGAP25 ARHGAP39 ARHGAP44 ARHGDIB ARHGEF10 ARHGEF25 ARHGEF37 ARL3 ARL6 ARMC10 ARNT2 ARPIN ARRB2 ARSA ARSB ART3 ARVCF AS3MT ASAH1 ASAP2 ASAP3 ASL ASNS ASPA ASPH ASPHD1 ASRGL1 ASS1 ATAD1 ATE1 ATG2B ATG4B ATG7 ATIC ATL3 ATOX1 ATP13A1 ATP13A2 ATP1B3 ATP23 ATP2B4 ATP5PO ATP8A1 ATPAF2 ATXN3 AUH AVEN AVL9 B3GAT3 B3GLCT BAALC BAG5 BAIAP2 BAIAP3 BBOX1 BBS9 BCAN BCAT1 BCKDHA BCL2L13 BCR BCS1L BDH1 BDH2 BEGAIN BHMT BICD2 BID BIN1 BKGD BLOC1S2 BLTP3A BLVRA BLVRB BMERB1 BNIP1 BNIP3 BOLA1 BORCS5 BORCS7 BPHL BPNT1 BTD BTN2A1 BTN3A3 C11orf96 C15orf40 C17orf100 C19orf12 C19orf53 C1QBP C1R C1S C2CD2 C2CD2L C2orf69 C2orf72 C2orf76 C3orf18 CA2 CA4 CA8 CAB39L CACNA2D1 CACNA2D2 CACNA2D3 CACNB3 CADM1 CADPS CADPS2 CALB2 CALCOCO1 CALU CAMK1G CAMK2D CAMK4 CAMKK1 CAMKK2 CAMLG CAND1 CAND2 CANX CAP2 CAPG CAPN2 CAPN5 CAPN7 CARHSP1 CARM1 CARMIL1 CARS1 CARS2 CASP9 CAT CBR1 CBR3 CBR4 CCDC127 CCDC32 CCDC50 CCDC85A CCDC88A CCDC9 CCDC90B CCDC91 CCDC92 CCDC93 CCS CCSAP CCZ1B CD109 CD14 CD151 CD200 CD274 CD2AP CD38 CD46 CD55 CD82 CDA CDC16 CDC37L1 CDC42BPA CDC42BPB CDH13 CDH6 CDK18 CDS1 CDS2 CEND1 CENPV CEP170B CEP41 CERS1 CERS4 CES1 CFAP410 CFDP1 CFHR1 CFL1 CFL2 CHCHD2 CHCHD6 CHGB CHID1 CHKB CHL1 CHMP1A CHMP3 CHMP4A CHMP7 CHN2 CHORDC1 CIAPIN1 CISD1 CISD2 CKAP5 CKB CLASP1 CLASP2 CLCC1 CLGN CLIC1 CLIP2 CLYBL CMBL CMC2 CMPK1 CNDP1 CNDP2 CNN2 CNN3 CNNM1 CNNM2 CNOT12 CNPY2 CNPY4 CNRIP1 CNTN2 CNTN3 CNTN5 CNTNAP2 CNTNAP4 COA1 COA4 COA7 COG7 COL18A1 COLGALT2 COMT COMTD1 COPS7B COQ10A COQ3 COQ5 COQ6 COQ7 COQ9 CORO1C CORO2A CORO7 COX11 COX15 COX20 COX7A1 COX7A2L CPE CPLX1 CPM CPNE1 CPNE2 CPNE3 CPNE4 CPNE7 CPNE8 CPOX CPS1 CPT1A CPT1C CPT2 CPVL CRABP1 CRACDL CRAT CRELD2 CRIP1 CRK CRLF3 CRMP1 CRPPA CRTAC1 CRYAB CRYL1 CRYM CRYZ CRYZL1 CSDC2 CSE1L CSPG4 CST3 CSTB CTBS CTNNAL1 CTNND1 CTNND2 CTPS1 CTSB CTSH CTSZ CTTNBP2NL CUL9 CUTA CWC27 CWF19L1 CXADR CYB561 CYB5A CYB5R1 CYB5R3 CYBC1 CYBRD1 CYGB CYP46A1 CYP4F11 CYP4X1 CYP7B1 CYSTM1 CZIB D2HGDH DAAM1 DAGLB DARS2 DBNL DBR1 DBT DCAF6 DCAKD DCC DCK DCPH1 DCPS DCUN1D1 DCUN1D2 DCXR DDAH1 DDAH2 DDHD1 DDHD2 DDI2 DDT DDX18 DDX42 DDX5 DECR1 DECR2 DENND1A DENND4C DENND5B DEPDC5 DEPTOR DGKA DGKB DGKE DGKG DGKQ DGLUCY DHODH DHRS1 DHRS4 DHRS7 DHRS7B DHX36 DIAPH1 DIP2A DIP2B DIS3L2 DISP2 DKK3 DLD DLG1 DLGAP2 DLST DMWD DMXL1 DNAAF10 DNAAF9 DNAJA4 DNAJB1 DNAJB4 DNAJC10 DNAJC11 DNAJC13 DNAJC30 DNAJC8 DNAL1 DNM1 DNM3 DNPH1 DOC2A DOCK5 DOCK7 DOCK9 DPAGT1 DPCD DPH1 DPP10 DPP3 DPY19L1 DPYSL3 DPYSL4 DPYSL5 DTNA DTNB DTYMK DUS2 DUSP19 DUSP23 DUSP3 DUT DYNC1LI1 EARS2 ECH1 ECHDC1 ECHS1 ECI1 ECI2 EEF1AKMT1 EEFSEC EFEMP1 EFHD1 EFHD2 EFL1 EFNA3 EFNB3 EFR3A EGFR EHD1 EHD3 EHD4 EI24 EIF2A EIF2AK4 EIF2B5 ELAPOR1 ELMOD1 ELP1 ELP2 ELP3 EMB EMC1 EMILIN2 EML1 EML2 EML4 EML6 ENDOD1 ENDOG ENO1 ENOPH1 ENPP4 ENPP6 ENTPD3 EOGT EPB41 EPB41L2 EPB41L3 EPDR1 EPHB2 EPHX1 EPHX2 EPM2A EPN2 EPRS1 EPS8L2 ERAP1 ERAP2 ERC1 ERC2 ERGIC1 ERICH3 ERICH5 ERLIN1 ESD ESYT2 ETFA ETFB ETFDH ETFRF1 ETHE1 ETNPPL EVI5L EXOC6 EXOC6B EXOG F13A1 FAAH FABP1 FABP3 FABP6 FAF1 FAH FAHD1 FAHD2B FAIM FAIM2 FAM107B FAM114A2 FAM120B FAM131B FAM151B FAM162B FAM171A1 FAM171A2 FAM177A1 FAM185A FAM221A FAM81A FAM91A1 FARP1 FARP2 FARS2 FARSB FASTKD4 FASTKD5 FBLN7 FBP1 FBXL18 FBXO2 FBXO3 FBXO6 FDPS FDX2 FDXR FECH FER FGD4 FGF1 FGGY FHIP2B FKBP1A FKBP5 FLCN FLNB FLNC FLOT2 FMN2 FMNL2 FN3K FN3KRP FNBP1 FNDC3A FOLH1 FOXRED1 FPGT FRRS1L FSCN1 FSD1 FSD1L FTO FTSJ3 FUCA2 FUT8 FXN GAA GABRB1 GAD2 GAK GALC GALK1 GALK2 GALM GALNS GALT GAMT GANAB GAP43 GARS1 GART GAS7 GATD1 GBA2 GC GCA GCAT GCC2 GCDH GCFC2 GCLM GCSH GDA GDAP1 GDE1 GDI2 GDPD1 GDPGP1 GFER GFM1 GFM2 GFPT1 GFRA1 GFUS GGA3 GGCT GGH GGT5 GIMAP4 GIPC1 GIT2 GLB1 GLG1 GLIPR2 GLO1 GLOD4 GLRX GLRX3 GLRX5 GLS GLS2 GLTP GMFB GMPPB GMPR GMPR2 GMPS GNA11 GNA12 GNA13 GNAQ GNAZ GNB1L GNG12 GNG4 GNG7 GNG8 GNL3 GNPAT GNPDA1 GOLGA3 GOPC GOSR2 GOT2 GPAT3 GPC5 GPCPD1 GPD1L GPNMB GPR180 GPR37 GPR37L1 GPRIN3 GPSM1 GPT GPX1 GPX4 GRAMD2B GRHPR GRID1 GRK5 GRWD1 GSDME GSN GSPT1 GSR GSS GSTM1 GSTM2 GSTM3 GSTM4 GSTM5 GSTO1 GSTP1 GSTT2B GSTZ1 GTPBP10 GUF1 GUK1 GYG1 GYS1 H1-10 H1-2 H1-3 H6PD HAAO HACD2 HACE1 HACL1 HACL2 HADH HAGH HARS1 HARS2 HBG1 HBG2 HBS1L HCLS1 HDDC2 HDDC3 HDGF HDHD2 HDHD3 HDHD5 HEBP1 HEBP2 HECTD4 HEMK2 HERC1 HEXA HEXB HGH1 HHATL HIBADH HIBCH HID1 HIGD1A HINT1 HINT2 HINT3 HIP1R HK1 HLA-A HLA-B HLA-DRB1 HLA-E HLCS HMBS HMGCL HMGCLL1 HMGN1 HNMT HOMER2 HOOK1 HOPX HPCA HPCAL4 HRAS HRG HS1BP3 HSD17B11 HSD17B12 HSD17B4 HSD17B7 HSDL2 HSP90B1 HSPA12A HSPA13 HSPA1B HSPA1L HSPA4 HSPA4L HSPG2 HTATIP2 HTR1A HTT HYI IAH1 IARS2 IBA57 ICA1 ICA1L ICAM1 IDH1 IDH2 IDH3A IDNK IDUA IFI30 IFIT2 IFIT5 IFT27 IGF2R IGFBP2 IGFBP7 IGLON5 IGSF21 IL16 ILDR2 IMMT IMPA1 INA INPP4A INPP4B INPP5A INPP5E IPO5 IQCB1 IQGAP1 IQSEC1 IRAG1 ISCU ISLR ISLR2 ISOC1 ISOC2 IST1 ISYNA1 ITGA1 ITGA2 ITGA6 ITGAM ITGB2 ITGB5 ITM2C ITPA ITPK1 ITPR1 IVD JAKMIP1 JAKMIP3 JAM2 JMJD7 JUP KALRN KANK2 KANK3 KARS1 KATNAL1 KBTBD11 KBTBD3 KCNJ9 KCNN3 KCNQ2 KCTD10 KCTD21 KCTD8 KDSR KHDRBS2 KHK KIAA0513 KIAA1549 KIF21B KIF3A KIFBP KLHDC9 KYAT1 KYAT3 L2HGDH L3HYPDH LACTB LAMA1 LAMC1 LANCL1 LANCL2 LARS1 LARS2 LBP LCLAT1 LCMT1 LDAH LDHA LEMD2 LETMD1 LGALS1 LGALS3 LGALS8 LIAS LIG3 LIME1 LIMK1 LIMS1 LIN7A LIN7B LIPT2 LLGL1 LLGL2 LMAN1 LMAN2L LMBRD1 LMBRD2 LMCD1 LMNB1 LMTK1 LNPEP LNPK LONP1 LONRF2 LPCAT1 LPCAT2 LPIN1 LRBA LRIG1 LRP1B LRP4 LRPAP1 LRPPRC LRRC20 LRRC40 LRRC47 LRRC57 LRRC8A LRRC8C LRRFIP1 LSM1 LSM6 LSP1 LSS LUZP1 LXN LYN LYPLA2 LYPLAL1 LYRM2 LYRM4 LYRM9 LYSMD1 LYSMD2 LYZ LZIC LZTFL1 M6PR MACF1 MACROD2 MACROH2A2 MADD MAN2B1 MAN2B2 MAN2C1 MANF MAP1LC3A MAP1S MAP2K1 MAP2K2 MAP2K5 MAP2K7 MAP6 MAPK10 MAPK3 MAPRE1 MAPRE3 MB21D2 MBLAC1 MBLAC2 MBOAT7 MCC MCCC1 MCEE MCF2L MCTP1 MCUR1 MDP1 ME1 ME2 ME3 MECR MEGF9 MELTF MERTK MESD METTL13 METTL26 METTL3 MFF MFSD11 MFSD6 MGARP MGLL MGMT MGST1 MGST2 MGST3 MIA2 MIA3 MICAL1 MICAL3 MICU3 MIF MIMS1 MIMS2 MINDY1 MIPEP MISO1 MIX23 MKRN1 MKRN2 MLC1 MLEC MLF1 MLIP MLYCD MMAA MMAB MMS19 MMUT MNDA MOBP MOCS1 MOCS2 MOGS MON1B MOXD1 MPI MPP3 MPP7 MPRIP MPST MPZ MRAS MRE11 MRGPRF MRI1 MRM3 MRPL1 MRPL10 MRPL54 MRPS27 MRPS31 MRS2 MSH3 MSMO1 MSTO1 MT1G MTAP MTARC1 MTARC2 MTCL3 MTERF4 MTFMT MTHFD1 MTHFD1L MTHFR MTHFS MTIF3 MTOR MTPAP MTRF1L MTRR MTSS2 MTX3 MVD MVK MVP MX1 MXRA7 MYCBP MYDGF MYH10 MYH14 MYH9 MYO1B MYO1D MYO1E MYO5A MYO6 MYOF MYOM2 MYORG NAA80 NAAA NADK2 NAGA NAGK NANS NAP1L4 NAPA NAPB NAPRT NARS2 NAV1 NAXD NAXE NCALD NCAM1 NCAN NCEH1 NCK1 NCOA7 NDRG1 NDRG4 NDUFA6 NDUFAF1 NDUFAF2 NDUFAF5 NDUFAF6 NDUFAF7 NDUFB9 NECAB1 NECAB2 NECTIN1 NEDD4L NEDD8 NEK1 NEK4 NENF NFU1 NFX1 NFXL1 NGEF NHERF2 NHLRC2 NIBAN2 NID1 NID2 NIF3L1 NINJ2 NIPA1 NIPSNAP1 NIPSNAP2 NIPSNAP3A NIPSNAP3B NIT1 NIT2 NKIRAS1 NLN NLRX1 NME1 NME2 NME7 NMNAT3 NMRAL1 NMRK1 NMT2 NOLC1 NOP56 NOPCHAP1 NPEPPS NPM2 NQO1 NQO2 NRAS NRBP2 NRDC NRIP2 NRP1 NSF NSUN2 NT5C NT5C1A NT5C2 NT5C3A NT5C3B NT5DC1 NT5DC2 NT5DC3 NT5E NTM NTPCR NUAK1 NUB1 NUBP2 NUBPL NUCB2 NUDC NUDCD1 NUDCD2 NUDCD3 NUDT12 NUDT14 NUDT16 NUDT19 NUDT2 NUDT3 NUDT5 NUDT6 NUMB NUP210 NUP50 NUP93 NXN ODR4 OGFR OLA1 OMG OPA1 OPA3 OPALIN OPCML OPLAH OPTN ORC4 ORM2 OSBP2 OSBPL8 OSCP1 OSGEP OXLD1 OXNAD1 OXR1 OXSR1 P2RX7 P4HB PAAF1 PACS1 PACSIN1 PACSIN2 PACSIN3 PAG1 PAICS PAK1 PALD1 PALM3 PALS2 PANK2 PANK4 PANX1 PAPLN PARL PARS2 PAWR PBLD PBXIP1 PC PCBD1 PCK2 PCLO PCM1 PCMT1 PCNT PCP4 PCYOX1 PCYOX1L PCYT1A PDCD4 PDCD6IP PDE12 PDE1A PDE1B PDE1C PDE2A PDE4B PDE4C PDF PDHX PDIA3 PDIA4 PDK1 PDK2 PDLIM1 PDLIM2 PDLIM4 PDLIM5 PDPR PDXK PEAK1 PEF1 PELO PENK PEPD PEX14 PEX5L PFAS PFKL PFKM PFKP PGAM2 PGD PGM1 PGM2 PGM2L1 PGM3 PGP PGS1 PHGDH PHLDA3 PHLDB1 PHYH PHYHD1 PHYHIP PHYKPL PI16 PICK1 PIGBOS1 PIK3CD PIP4K2A PIP4K2C PIP5KL1 PISD PITPNB PITPNC1 PITPNM3 PITRM1 PLA2G4C PLCB1 PLCB3 PLCD1 PLCD3 PLCG1 PLCH2 PLCL1 PLCXD3 PLD1 PLD2 PLEC PLEKHA1 PLEKHA2 PLEKHA5 PLEKHA6 PLEKHB1 PLEKHM2 PLGRKT PLIN3 PLIN4 PLPBP PLPP3 PLS1 PLSCR1 PLSCR4 PLXNA1 PLXNA2 PLXNA4 PLXNB2 PLXND1 PMM2 PMPCA PMPCB PMVK PNKD PNMA2 PNMA8B PNP PNPO PNPT1 POGLUT1 POGLUT3 POLR2M PON1 PON2 POR PPA1 PPA2 PPAT PPFIA2 PPFIA4 PPFIBP1 PPID PPIE PPIH PPIL1 PPIL3 PPIP5K2 PPL PPM1F PPM1J PPM1K PPOX PPP1R12C PPP1R14C PPP1R16A PPP1R21 PPP1R37 PPP1R7 PPP2R2A PPP2R5A PPP2R5B PPP2R5C PPP3CC PPTC7 PRDX1 PRDX2 PRDX5 PREP PREX1 PRKAG1 PRKAR2A PRKCA PRKCB PRKCD PRKG1 PRKN PRODH PRORP PRTFDC1 PRUNE2 PRXL2B PSAT1 PSEN1 PSMB4 PSMB9 PSMD5 PSMD9 PSMF1 PSMG1 PSPH PTCD1 PTGFRN PTGR1 PTGR2 PTGR3 PTK2B PTPA PTPMT1 PTPN1 PTPN18 PTPRA PTPRJ PTPRK PUSL1 PVR PXK PXN PYCR3 PYGB PYGM QARS1 QDPR QNG1 QPRT QRSL1 QTMAN RAB18 RAB23 RAB24 RAB27A RAB27B RAB29 RAB37 RAB3B RAB3C RAB3D RAB3GAP2 RAB3IP RAB4B RAB5A RAB5B RAB5C RAB8A RAB8B RABEP1 RABEPK RABGGTA RABL2A RAF1 RALB RALY RAP1A RAP1GAP RAP1GAP2 RAPH1 RARRES2 RARS1 RASA1 RASA2 RASA3 RASAL1 RASGRF1 RASGRF2 RBBP9 RBMXL1 RBP1 RBP7 RCAN1 RCHY1 RCN1 RCSD1 RDH11 RDH13 RDX RECQL REEP6 RELCH RELL1 RELL2 REPS1 RETREG2 RETSAT REXO2 RFK RFT1 RFTN1 RGMA RGS12 RGS6 RHBDF1 RHOQ RHOT2 RHPN2 RIC8A RIDA RIGI RIMOC1 RIMS2 RIN1 RINT1 RIPK2 RIT2 RLBP1 RMC1 RMDN1 RMDN2 RMDN3 RMND1 RNASET2 RNF123 RNF141 RNH1 RNPEP ROBO1 ROCK1 ROCK2 RPA1 RPA2 RPE RPH3A RPL13 RPS6KA1 RPS6KC1 RRAS RRAS2 RRM1 RRM2B RRP12 RSU1 RTCA RTF2 RTN1 RUFY1 RUVBL1 RWDD1 RWDD2B RYR2 S100A13 S100A4 S100B SAA2 SACM1L SAMD4A SAMM50 SARDH SARM1 SARS1 SARS2 SART3 SAT2 SBF1 SBF2 SCAI SCAMP1 SCAMP5 SCAPER SCARF1 SCCPDH SCFD1 SCFD2 SCG2 SCGN SCIN SCLY SCN4B SCP2 SCRG1 SCRIB SCRN1 SCRN2 SCRN3 SCYL1 SCYL2 SDC4 SDHA SDHAF3 SDHAF4 SDR39U1 SEC14L2 SEC14L3 SEC23A SEC23B SEC23IP SEC24C SELENBP1 SELENOO SEMA7A SENP8 SEPTIN2 SEPTIN3 SEPTIN4 SEPTIN9 SERAC1 SERGEF SERPINB1 SERPINB9 SERPINF1 SESTD1 SFXN3 SFXN4 SFXN5 SGIP1 SGTA SGTB SH3BGRL2 SH3GL1 SH3GL2 SH3PXD2A SH3PXD2B SHD SHMT1 SHPK SIDT1 SIK3 SIRAL1 SIRPA SIRT3 SIRT5 SKIC2 SKIC3 SKIC8 SLC13A5 SLC14A1 SLC15A2 SLC16A1 SLC16A7 SLC17A6 SLC1A1 SLC1A4 SLC20A2 SLC22A23 SLC24A2 SLC25A10 SLC25A12 SLC25A13 SLC25A15 SLC25A19 SLC25A22 SLC25A24 SLC25A27 SLC25A29 SLC25A32 SLC25A40 SLC27A2 SLC27A4 SLC2A11 SLC2A13 SLC2A5 SLC30A9 SLC33A1 SLC38A3 SLC39A12 SLC41A3 SLC44A2 SLC4A4 SLC4A8 SLC5A6 SLC60A1 SLC6A11 SLC6A12 SLC6A17 SLC6A7 SLC7A11 SLC7A2 SLC7A5 SLC7A8 SLC9B2 SLK SMCR8 SMG6 SMIM12 SMPD3 SMUG1 SMYD5 SNAP47 SNAP91 SNCG SND1 SNF8 SNPH SNTB1 SNUPN SNX15 SNX19 SNX25 SNX27 SNX30 SNX32 SNX4 SNX6 SNX9 SOAT1 SOD3 SORBS1 SORBS3 SORD SPAG7 SPARCL1 SPATA2 SPATA20 SPECC1 SPR SPRYD4 SPTB SQOR SRA1 SRGAP3 SRI SRR SRSF9 SRXN1 SSB SSBP1 SSH1 SSTR2 STAM2 STARD5 STAT6 STAU1 STBD1 STEAP2 STIM1 STING1 STK24 STK32C STK39 STMN2 STMN4 STOM STON2 STUM STX17 STX1A STX2 STX4 STX6 STX7 STX8 STXBP5L STXBP6 SUCLG1 SUCLG2 SULT1A1 SULT4A1 SUMF2 SUN2 SURF1 SUSD2 SUSD5 SV2C SVIP SWAP70 SYN2 SYN3 SYNE1 SYNJ1 SYNJ2 SYNM SYNPO2 SYNPR SYT13 SYTL2 TAFA5 TAGLN3 TALDO1 TAMM41 TANGO2 TAOK3 TAPT1 TARS1 TARS3 TATDN1 TATDN3 TAX1BP1 TAX1BP3 TBC1D1 TBC1D10A TBC1D13 TBC1D15 TBC1D17 TBC1D4 TBC1D5 TBC1D9B TBCA TBCD TCP11L1 TDRKH TECPR1 TECPR2 TEFM TENM4 TERF2IP TESC TEX264 TFAM TFB1M TFG TGM2 TGOLN2 THBS4 THEM4 THEM6 THEMIS THG1L THNSL1 THNSL2 THOP1 THRAP3 THSD7A THTPA THUMPD1 THUMPD3 TIAM2 TIGAR TIMCC TIMM21 TIMM44 TIMM9 TIPRL TKT TLN2 TMA7 TMCC2 TMED5 TMED8 TMEM106B TMEM109 TMEM119 TMEM120A TMEM120B TMEM132E TMEM141 TMEM160 TMEM163 TMEM177 TMEM230 TMEM231 TMEM245 TMEM25 TMEM266 TMEM33 TMEM38A TMEM43 TMEM51 TMEM65 TMEM70 TMEM94 TMT1B TMTC4 TMX3 TMX4 TNC TNFAIP2 TNS3 TOM1 TOM1L2 TOMM34 TOMM70 TOR1A TOR1AIP1 TOR1AIP2 TOR1B TP53I3 TPBG TPD52 TPD52L1 TPD52L2 TPMT TPP2 TPPP3 TPRG1L TRAF3 TRAF6 TRAP1 TRAPPC4 TRAPPC5 TRAPPC8 TREX1 TRIAP1 TRIM2 TRIM25 TRIM36 TRIM4 TRIM65 TRMT61B TRMU TRNT1 TRPM3 TRPT1 TRPV2 TSFM TSLIG3C TSPAN14 TSPAN15 TSPAN9 TSPO TSPYL5 TST TSTD1 TTC19 TTC38 TTC39B TTC5 TTLL12 TTYH3 TUB TUBA8 TUBB4A TWF2 TXN TXN2 TXNDC12 TXNDC17 TXNDC5 TXNL4A TXNRD1 TYK2 TYW5 UAP1L1 UBA2 UBASH3B UBE2O UBE2Z UBE3B UBQLN4 UBR7 UBXN2B UCHL3 UFL1 UGDH UGGT1 ULK3 UMPS UNC13C UNC45A UNC5A UPF3A UQCC6 UQCR10 UROD UROS USP39 USP47 USP8 UVRAG VAC14 VAMP1 VAMP5 VAPB VARS2 VAT1 VAT1L VCAN VIPAS39 VKORC1 VPS13A VPS13C VPS33B VPS36 VPS4A VPS50 VSNL1 VSTM2A VTA1 VWA5A VWA7 VWA8 WARS1 WARS2 WASHC2C WASHC4 WBP2 WDFY1 WDR17 WDR37 WDR45B WDR47 WDSUB1 WFS1 WIPF3 WIPI1 WIPI2 WWOX WWP2 XPNPEP1 XRCC6 XYLB YARS2 YEATS4 YOD1 YWHAH ZC2HC1A ZC3H7A ZC3HAV1 ZFYVE1 ZMPSTE24 ZZEF1

Column: mmc1.xlsx-Table_S7-Unnamed_1
Genes (2116): AACS AAK1 AAMDC AARS1 AARS2 ABAT ABCA5 ABCA8 ABCB8 ABCB9 ABCC1 ABCC8 ABCD3 ABCF3 ABCG2 ABHD10 ABHD11 ABHD12 ABHD14B ABHD16A ABHD6 ABL1 ABLIM1 ABRACL ACAA1 ACAA2 ACAD8 ACAD9 ACADM ACADS ACADSB ACADVL ACAN ACAP2 ACAT2 ACE ACO1 ACOT1 ACOT11 ACOT13 ACOT2 ACOT4 ACOT7 ACOT8 ACOX2 ACOX3 ACP1 ACP6 ACSF3 ACSL1 ACSL6 ACSS1 ACSS3 ACTN1 ACTN2 ACTR1A ACTR1B ACTR3B ACY3 ACYP1 ADA ADAM10 ADAM15 ADAM23 ADAR ADCK1 ADCY1 ADCY3 ADCY9 ADD1 ADD2 ADD3 ADH5 ADHFE1 ADI1 ADIRF ADK ADO ADPGK ADPRHL1 ADRA1A ADSL ADSS1 ADSS2 AFAP1 AFAP1L2 AFDN AGFG2 AGL AGMAT AGPAT3 AGPAT4 AGRN AGT AHNAK2 AHSA1 AHSG AIF1L AIFM3 AK3 AK4 AK5 AKAP1 AKAP10 AKAP12 AKAP19 AKAP8 AKR1A1 AKR1C1 AKR1C3 AKR7A2 AKR7A3 AKT3 ALAD ALCAM ALDH16A1 ALDH18A1 ALDH1A3 ALDH1B1 ALDH1L1 ALDH2 ALDH3A2 ALDH4A1 ALDH5A1 ALDH6A1 ALDH7A1 ALDH9A1 ALG1 ALG11 ALG2 ALG5 ALKBH4 ALKBH7 ALPL AMACR AMPD2 AMPD3 AMPH AMZ2 ANGEL1 ANKMY2 ANKRD16 ANKRD29 ANO5 ANO6 ANXA11 ANXA2 ANXA3 ANXA5 ANXA6 AP2A2 AP3D1 AP5M1 APBA1 APIP APMAP APOL2 APPL1 APPL2 APRT ARB2A ARF4 ARHGAP1 ARHGAP12 ARHGAP21 ARHGAP25 ARHGAP39 ARHGAP44 ARHGDIB ARHGEF10 ARHGEF25 ARHGEF37 ARL3 ARL6 ARMC10 ARNT2 ARPIN ARRB2 ARSA ARSB ART3 ARVCF AS3MT ASAH1 ASAP2 ASAP3 ASL ASNS ASPA ASPH ASPHD1 ASRGL1 ASS1 ATAD1 ATE1 ATG2B ATG4B ATG7 ATIC ATL3 ATOX1 ATP13A1 ATP13A2 ATP1B3 ATP23 ATP2B4 ATP5PO ATP8A1 ATPAF2 ATXN3 AUH AVEN AVL9 B3GAT3 B3GLCT BAALC BAG5 BAIAP2 BAIAP3 BBOX1 BBS9 BCAN BCAT1 BCKDHA BCL2L13 BCR BCS1L BDH1 BDH2 BEGAIN BHMT BICD2 BID BIN1 BKGD BLOC1S2 BLTP3A BLVRA BLVRB BMERB1 BNIP1 BNIP3 BOLA1 BORCS5 BORCS7 BPHL BPNT1 BTD BTN2A1 BTN3A3 C11orf96 C15orf40 C17orf100 C19orf12 C19orf53 C1QBP C1R C1S C2CD2 C2CD2L C2orf69 C2orf72 C2orf76 C3orf18 CA2 CA4 CA8 CAB39L CACNA2D1 CACNA2D2 CACNA2D3 CACNB3 CADM1 CADPS CADPS2 CALB2 CALCOCO1 CALU CAMK1G CAMK2D CAMK4 CAMKK1 CAMKK2 CAMLG CAND1 CAND2 CANX CAP2 CAPG CAPN2 CAPN5 CAPN7 CARHSP1 CARM1 CARMIL1 CARS1 CARS2 CASP9 CAST CAT CBR1 CBR3 CBR4 CCDC127 CCDC32 CCDC50 CCDC85A CCDC88A CCDC9 CCDC90B CCDC91 CCDC92 CCDC93 CCS CCSAP CCZ1B CD109 CD14 CD151 CD200 CD274 CD2AP CD38 CD46 CD55 CD82 CDA CDC16 CDC37L1 CDC42BPA CDC42BPB CDH13 CDH6 CDK18 CDS1 CDS2 CEND1 CENPV CEP170B CEP41 CERS1 CERS4 CES1 CFAP410 CFDP1 CFHR1 CFL1 CFL2 CHCHD2 CHCHD6 CHGB CHID1 CHKB CHL1 CHMP1A CHMP3 CHMP4A CHMP7 CHN2 CHORDC1 CIAPIN1 CISD1 CISD2 CKAP5 CKB CLASP1 CLASP2 CLCC1 CLGN CLIC1 CLIP2 CLYBL CMBL CMC2 CMPK1 CNDP1 CNDP2 CNN2 CNN3 CNNM1 CNNM2 CNOT12 CNPY2 CNPY4 CNRIP1 CNTN2 CNTN3 CNTN5 CNTNAP2 CNTNAP4 COA1 COA4 COA7 COG7 COL18A1 COLGALT2 COMT COMTD1 COPS7B COQ10A COQ3 COQ5 COQ6 COQ7 COQ9 CORO1C CORO2A CORO7 COX11 COX15 COX20 COX7A1 COX7A2L CPE CPLX1 CPM CPNE1 CPNE2 CPNE3 CPNE4 CPNE7 CPNE8 CPOX CPS1 CPT1A CPT1C CPT2 CPVL CRABP1 CRACDL CRAT CRELD2 CRIP1 CRK CRLF3 CRMP1 CRPPA CRTAC1 CRYAB CRYL1 CRYM CRYZ CRYZL1 CSDC2 CSE1L CSPG4 CST3 CSTB CTBS CTNNAL1 CTNND1 CTNND2 CTPS1 CTSB CTSH CTSZ CTTNBP2NL CUL9 CUTA CWC27 CWF19L1 CXADR CYB561 CYB5A CYB5R1 CYB5R3 CYBC1 CYBRD1 CYGB CYP46A1 CYP4F11 CYP4X1 CYP7B1 CYSTM1 CZIB D2HGDH DAAM1 DAGLB DARS2 DBNL DBR1 DBT DCAF6 DCAKD DCC DCK DCPH1 DCPS DCUN1D1 DCUN1D2 DCXR DDAH1 DDAH2 DDHD1 DDHD2 DDI2 DDT DDX18 DDX42 DDX5 DECR1 DECR2 DENND1A DENND4C DENND5B DEPDC5 DEPTOR DGKA DGKB DGKE DGKG DGKQ DGLUCY DHODH DHRS1 DHRS4 DHRS7 DHRS7B DHX36 DIAPH1 DIP2A DIP2B DIS3L2 DISP2 DKK3 DLD DLG1 DLGAP2 DLST DMWD DMXL1 DNAAF10 DNAAF9 DNAJA4 DNAJB1 DNAJB4 DNAJC10 DNAJC11 DNAJC13 DNAJC30 DNAJC8 DNAL1 DNM1 DNM3 DNPH1 DOC2A DOCK5 DOCK7 DOCK9 DPAGT1 DPCD DPH1 DPP10 DPP3 DPY19L1 DPYSL3 DPYSL4 DPYSL5 DTNA DTNB DTYMK DUS2 DUSP19 DUSP23 DUSP3 DUT DYNC1LI1 EARS2 ECH1 ECHDC1 ECHS1 ECI1 ECI2 EEF1AKMT1 EEFSEC EFEMP1 EFHD1 EFHD2 EFL1 EFNA3 EFNB3 EFR3A EGFR EHD1 EHD3 EHD4 EI24 EIF2A EIF2AK4 EIF2B5 ELAPOR1 ELMOD1 ELP1 ELP2 ELP3 EMB EMC1 EMILIN2 EML1 EML2 EML4 EML6 ENDOD1 ENDOG ENO1 ENOPH1 ENPP4 ENPP6 ENTPD3 EOGT EPB41 EPB41L2 EPB41L3 EPDR1 EPHB2 EPHX1 EPHX2 EPM2A EPN2 EPRS1 EPS8L2 ERAP1 ERAP2 ERC1 ERC2 ERGIC1 ERICH3 ERICH5 ERLIN1 ESD ESYT2 ETFA ETFB ETFDH ETFRF1 ETHE1 ETNPPL EVI5L EXOC6 EXOC6B EXOG F13A1 FAAH FABP1 FABP3 FABP6 FAF1 FAH FAHD1 FAHD2B FAIM FAIM2 FAM107B FAM114A2 FAM120B FAM131B FAM151B FAM162B FAM171A1 FAM171A2 FAM177A1 FAM185A FAM221A FAM81A FAM91A1 FARP1 FARP2 FARS2 FARSB FASTKD4 FASTKD5 FBLN7 FBP1 FBXL18 FBXO2 FBXO3 FBXO6 FDPS FDX2 FDXR FECH FER FGD4 FGF1 FGGY FHIP2B FKBP1A FKBP5 FLCN FLNB FLNC FLOT2 FMN2 FMNL2 FN3K FN3KRP FNBP1 FNDC3A FOLH1 FOXRED1 FPGT FRRS1L FSCN1 FSD1 FSD1L FTO FTSJ3 FUCA2 FUT8 FXN GAA GABRB1 GAD2 GAK GALC GALK1 GALK2 GALM GALNS GALT GAMT GANAB GAP43 GARS1 GART GAS7 GATD1 GBA2 GC GCA GCAT GCC2 GCDH GCFC2 GCLM GCSH GDA GDAP1 GDE1 GDI2 GDPD1 GDPGP1 GFER GFM1 GFM2 GFPT1 GFRA1 GFUS GGA3 GGCT GGH GGT5 GIMAP4 GIPC1 GIT2 GLB1 GLG1 GLIPR2 GLO1 GLOD4 GLRX GLRX3 GLRX5 GLS GLS2 GLTP GMFB GMPPB GMPR GMPR2 GMPS GNA11 GNA12 GNA13 GNAQ GNAZ GNB1L GNG12 GNG4 GNG7 GNG8 GNL3 GNPAT GNPDA1 GOLGA3 GOPC GOSR2 GOT2 GPAT3 GPC5 GPCPD1 GPD1L GPNMB GPR180 GPR37 GPR37L1 GPRIN3 GPSM1 GPT GPX1 GPX4 GRAMD2B GRHPR GRID1 GRK5 GRWD1 GSDME GSN GSPT1 GSR GSS GSTM1 GSTM2 GSTM3 GSTM4 GSTM5 GSTO1 GSTP1 GSTT2B GSTZ1 GTPBP10 GUF1 GUK1 GYG1 GYS1 H1-10 H1-2 H1-3 H6PD HAAO HACD2 HACE1 HACL1 HACL2 HADH HAGH HARS1 HARS2 HBG1 HBG2 HBS1L HCLS1 HDDC2 HDDC3 HDGF HDHD2 HDHD3 HDHD5 HEBP1 HEBP2 HECTD4 HEMK2 HERC1 HEXA HEXB HGH1 HHATL HIBADH HIBCH HID1 HIGD1A HINT1 HINT2 HINT3 HIP1R HK1 HLA-A HLA-B HLA-DRB1 HLA-E HLCS HMBS HMGCL HMGCLL1 HMGN1 HNMT HOMER2 HOOK1 HOPX HPCA HPCAL4 HRAS HRG HS1BP3 HSD17B11 HSD17B12 HSD17B4 HSD17B7 HSDL2 HSP90B1 HSPA12A HSPA13 HSPA1B HSPA1L HSPA4 HSPA4L HSPG2 HTATIP2 HTR1A HTT HYI IAH1 IARS2 IBA57 ICA1 ICA1L ICAM1 IDH1 IDH2 IDH3A IDNK IDUA IFI30 IFIT2 IFIT5 IFT27 IGF2R IGFBP2 IGFBP7 IGLON5 IGSF21 IL16 ILDR2 IMMT IMPA1 INA INPP4A INPP4B INPP5A INPP5E IPO5 IQCB1 IQGAP1 IQSEC1 IRAG1 ISCU ISLR ISLR2 ISOC1 ISOC2 IST1 ISYNA1 ITGA1 ITGA2 ITGA6 ITGAM ITGB2 ITGB5 ITM2C ITPA ITPK1 ITPR1 IVD JAKMIP1 JAKMIP3 JAM2 JMJD7 JUP KALRN KANK2 KANK3 KARS1 KATNAL1 KBTBD11 KBTBD3 KCNJ9 KCNN3 KCNQ2 KCTD10 KCTD21 KCTD8 KDSR KHDRBS2 KHK KIAA0513 KIAA1549 KIF21B KIF3A KIFBP KLHDC9 KYAT1 KYAT3 L2HGDH L3HYPDH LACTB LAMA1 LAMC1 LANCL1 LANCL2 LARS1 LARS2 LBP LCLAT1 LCMT1 LDAH LDHA LEMD2 LETMD1 LGALS1 LGALS3 LGALS8 LIAS LIG3 LIME1 LIMK1 LIMS1 LIN7A LIN7B LIPT2 LLGL1 LLGL2 LMAN1 LMAN2L LMBRD1 LMBRD2 LMCD1 LMNB1 LMTK1 LNPEP LNPK LONP1 LONRF2 LPCAT1 LPCAT2 LPIN1 LRBA LRIG1 LRP1B LRP4 LRPAP1 LRPPRC LRRC20 LRRC40 LRRC47 LRRC57 LRRC8A LRRC8C LRRFIP1 LSM1 LSM6 LSP1 LSS LUZP1 LXN LYN LYPLA2 LYPLAL1 LYRM2 LYRM4 LYRM9 LYSMD1 LYSMD2 LYZ LZIC LZTFL1 M6PR MACF1 MACROD2 MACROH2A2 MADD MAN2B1 MAN2B2 MAN2C1 MANF MAP1LC3A MAP1S MAP2K1 MAP2K2 MAP2K5 MAP2K7 MAP6 MAPK10 MAPK3 MAPRE1 MAPRE3 MB21D2 MBLAC1 MBLAC2 MBOAT7 MCC MCCC1 MCEE MCF2L MCTP1 MCUR1 MDP1 ME1 ME2 ME3 MECR MEGF9 MELTF MERTK MESD METTL13 METTL26 METTL3 MFF MFSD11 MFSD6 MGARP MGLL MGMT MGST1 MGST2 MGST3 MIA2 MIA3 MICAL1 MICAL3 MICU3 MIF MIMS1 MIMS2 MINDY1 MIPEP MISO1 MIX23 MKRN1 MKRN2 MLC1 MLEC MLF1 MLIP MLYCD MMAA MMAB MMS19 MMUT MNDA MOBP MOCS1 MOCS2 MOGS MON1B MOXD1 MPI MPP3 MPP7 MPRIP MPST MPZ MRAS MRE11 MRGPRF MRI1 MRM3 MRPL1 MRPL10 MRPL54 MRPS27 MRPS31 MRS2 MSH3 MSMO1 MSTO1 MT1G MTAP MTARC1 MTARC2 MTCL3 MTERF4 MTFMT MTHFD1 MTHFD1L MTHFR MTHFS MTIF3 MTOR MTPAP MTRF1L MTRR MTSS2 MTX3 MVD MVK MVP MX1 MXRA7 MYCBP MYDGF MYH10 MYH14 MYH9 MYO1B MYO1D MYO1E MYO5A MYO6 MYOF MYOM2 MYORG NAA80 NAAA NADK2 NAGA NAGK NANS NAP1L4 NAPA NAPB NAPRT NARS2 NAV1 NAXD NAXE NCALD NCAM1 NCAN NCEH1 NCK1 NCOA7 NDRG1 NDRG4 NDUFA6 NDUFAF1 NDUFAF2 NDUFAF5 NDUFAF6 NDUFAF7 NDUFB9 NECAB1 NECAB2 NECTIN1 NEDD4L NEDD8 NEK1 NEK4 NENF NFU1 NFX1 NFXL1 NGEF NHERF2 NHLRC2 NIBAN2 NID1 NID2 NIF3L1 NINJ2 NIPA1 NIPSNAP1 NIPSNAP2 NIPSNAP3A NIPSNAP3B NIT1 NIT2 NKIRAS1 NLN NLRX1 NME1 NME2 NME7 NMNAT3 NMRAL1 NMRK1 NMT2 NOLC1 NOP56 NOPCHAP1 NPEPL1 NPEPPS NPM2 NQO1 NQO2 NRAS NRBP2 NRDC NRIP2 NRP1 NSF NSUN2 NT5C NT5C1A NT5C2 NT5C3A NT5C3B NT5DC1 NT5DC2 NT5DC3 NT5E NTM NTPCR NUAK1 NUB1 NUBP2 NUBPL NUCB2 NUDC NUDCD1 NUDCD2 NUDCD3 NUDT12 NUDT14 NUDT16 NUDT19 NUDT2 NUDT3 NUDT5 NUDT6 NUMB NUP210 NUP50 NUP93 NXN ODR4 OGFR OLA1 OMG OPA1 OPA3 OPALIN OPCML OPLAH OPTN ORC4 ORM2 OSBP2 OSBPL8 OSCP1 OSGEP OXLD1 OXNAD1 OXR1 OXSR1 P2RX7 P4HB PAAF1 PACS1 PACSIN1 PACSIN2 PACSIN3 PAG1 PAICS PAK1 PALD1 PALM3 PALS2 PANK2 PANK4 PANX1 PAPLN PARL PARS2 PAWR PBLD PBXIP1 PC PCBD1 PCK2 PCLO PCM1 PCMT1 PCNT PCP4 PCYOX1 PCYOX1L PCYT1A PDCD4 PDCD6IP PDE12 PDE1A PDE1B PDE1C PDE2A PDE4B PDE4C PDF PDHX PDIA3 PDIA4 PDK1 PDK2 PDLIM1 PDLIM2 PDLIM4 PDLIM5 PDPR PDXK PEAK1 PEF1 PELO PENK PEPD PEX14 PEX5L PFAS PFKL PFKM PFKP PGAM2 PGD PGM1 PGM2 PGM2L1 PGM3 PGP PGS1 PHGDH PHLDA3 PHLDB1 PHYH PHYHD1 PHYHIP PHYKPL PI16 PICK1 PIGBOS1 PIK3CD PIP4K2A PIP4K2C PIP5KL1 PISD PITPNB PITPNC1 PITPNM3 PITRM1 PLA2G4C PLCB1 PLCB3 PLCD1 PLCD3 PLCG1 PLCH2 PLCL1 PLCXD3 PLD1 PLD2 PLEC PLEKHA1 PLEKHA2 PLEKHA5 PLEKHA6 PLEKHB1 PLEKHM2 PLGRKT PLIN3 PLIN4 PLPBP PLPP3 PLS1 PLSCR1 PLSCR4 PLXNA1 PLXNA2 PLXNA4 PLXNB2 PLXND1 PMM2 PMPCA PMPCB PMVK PNKD PNMA2 PNMA8B PNP PNPO PNPT1 POGLUT1 POGLUT3 POLR2M PON1 PON2 POR PPA1 PPA2 PPAT PPFIA2 PPFIA4 PPFIBP1 PPID PPIE PPIH PPIL1 PPIL3 PPIP5K2 PPL PPM1F PPM1J PPM1K PPOX PPP1R12C PPP1R14C PPP1R16A PPP1R21 PPP1R37 PPP1R7 PPP2R2A PPP2R5A PPP2R5B PPP2R5C PPP3CC PPTC7 PRDX1 PRDX2 PRDX5 PREP PREX1 PRKAG1 PRKAR2A PRKCA PRKCB PRKCD PRKG1 PRKN PRODH PRORP PRTFDC1 PRUNE2 PRXL2B PSAT1 PSEN1 PSMB4 PSMB9 PSMD5 PSMD9 PSMF1 PSMG1 PSPH PTCD1 PTGFRN PTGR1 PTGR2 PTGR3 PTK2B PTPA PTPMT1 PTPN1 PTPN18 PTPRA PTPRJ PTPRK PUSL1 PVR PXK PXN PYCR3 PYGB PYGM QARS1 QDPR QNG1 QPRT QRSL1 QTMAN RAB18 RAB23 RAB24 RAB27A RAB27B RAB29 RAB37 RAB3B RAB3C RAB3D RAB3GAP2 RAB3IP RAB4B RAB5A RAB5B RAB5C RAB8A RAB8B RABEP1 RABEPK RABGGTA RABL2A RAF1 RALB RALY RAP1A RAP1GAP RAP1GAP2 RAPH1 RARRES2 RARS1 RASA1 RASA2 RASA3 RASAL1 RASGRF1 RASGRF2 RBBP9 RBMXL1 RBP1 RBP7 RCAN1 RCHY1 RCN1 RCSD1 RDH11 RDH13 RDX RECQL REEP6 RELCH RELL1 RELL2 REPS1 RETREG2 RETSAT REXO2 RFK RFT1 RFTN1 RGMA RGS12 RGS6 RHBDF1 RHOQ RHOT2 RHPN2 RIC8A RIDA RIGI RIMOC1 RIMS2 RIN1 RINT1 RIPK2 RIT2 RLBP1 RMC1 RMDN1 RMDN2 RMDN3 RMND1 RNASET2 RNF123 RNF141 RNH1 RNPEP ROBO1 ROCK1 ROCK2 RPA1 RPA2 RPE RPH3A RPL13 RPS6KA1 RPS6KC1 RRAS RRAS2 RRM1 RRM2B RRP12 RSU1 RTCA RTF2 RTN1 RUFY1 RUVBL1 RWDD1 RWDD2B RYR2 S100A13 S100A4 S100B SAA2 SACM1L SAMD4A SAMM50 SARDH SARM1 SARS1 SARS2 SART3 SAT2 SBF1 SBF2 SCAI SCAMP1 SCAMP5 SCAPER SCARF1 SCCPDH SCFD1 SCFD2 SCG2 SCGN SCIN SCLY SCN4B SCP2 SCRG1 SCRIB SCRN1 SCRN2 SCRN3 SCYL1 SCYL2 SDC4 SDHA SDHAF3 SDHAF4 SDR39U1 SEC14L2 SEC14L3 SEC23A SEC23B SEC23IP SEC24C SELENBP1 SELENOO SEMA7A SENP8 SEPTIN2 SEPTIN3 SEPTIN4 SEPTIN9 SERAC1 SERGEF SERPINB1 SERPINB9 SERPINF1 SESTD1 SFXN3 SFXN4 SFXN5 SGIP1 SGTA SGTB SH3BGRL2 SH3GL1 SH3GL2 SH3PXD2A SH3PXD2B SHD SHMT1 SHPK SIDT1 SIK3 SIRAL1 SIRPA SIRT3 SIRT5 SKIC2 SKIC3 SKIC8 SLC13A5 SLC14A1 SLC15A2 SLC16A1 SLC16A7 SLC17A6 SLC1A1 SLC1A4 SLC20A2 SLC22A23 SLC24A2 SLC25A10 SLC25A12 SLC25A13 SLC25A15 SLC25A19 SLC25A22 SLC25A24 SLC25A27 SLC25A29 SLC25A32 SLC25A40 SLC27A2 SLC27A4 SLC2A11 SLC2A13 SLC2A5 SLC30A9 SLC33A1 SLC38A3 SLC39A12 SLC41A3 SLC44A2 SLC4A4 SLC4A8 SLC5A6 SLC60A1 SLC6A11 SLC6A12 SLC6A17 SLC6A7 SLC7A11 SLC7A2 SLC7A5 SLC7A8 SLC9B2 SLK SMCR8 SMG6 SMIM12 SMPD3 SMUG1 SMYD5 SNAP47 SNAP91 SNCG SND1 SNF8 SNPH SNTB1 SNUPN SNX15 SNX19 SNX25 SNX27 SNX30 SNX32 SNX4 SNX6 SNX9 SOAT1 SOD3 SORBS1 SORBS3 SORD SPAG7 SPARCL1 SPATA2 SPATA20 SPECC1 SPR SPRYD4 SPTB SQOR SRA1 SRGAP3 SRI SRR SRSF9 SRXN1 SSB SSBP1 SSH1 SSTR2 STAM2 STARD5 STAT6 STAU1 STBD1 STEAP2 STIM1 STING1 STK24 STK32C STK39 STMN2 STMN4 STOM STON2 STUM STX17 STX1A STX2 STX4 STX6 STX7 STX8 STXBP5L STXBP6 SUCLG1 SUCLG2 SULT1A1 SULT4A1 SUMF2 SUN2 SURF1 SUSD2 SUSD5 SV2C SVIP SWAP70 SYN2 SYN3 SYNE1 SYNJ1 SYNJ2 SYNM SYNPO2 SYNPR SYT13 SYTL2 TAFA5 TAGLN3 TALDO1 TAMM41 TANGO2 TAOK3 TAPT1 TARS1 TARS3 TATDN1 TATDN3 TAX1BP1 TAX1BP3 TBC1D1 TBC1D10A TBC1D13 TBC1D15 TBC1D17 TBC1D4 TBC1D5 TBC1D9B TBCA TBCD TCP11L1 TDRKH TECPR1 TECPR2 TEFM TENM4 TERF2IP TESC TEX264 TFAM TFB1M TFG TGM2 TGOLN2 THBS4 THEM4 THEM6 THEMIS THG1L THNSL1 THNSL2 THOP1 THRAP3 THSD7A THTPA THUMPD1 THUMPD3 TIAM2 TIGAR TIMCC TIMM21 TIMM44 TIMM9 TIPRL TKT TLN2 TMA7 TMCC2 TMED5 TMED8 TMEM106B TMEM109 TMEM119 TMEM120A TMEM120B TMEM132E TMEM141 TMEM160 TMEM163 TMEM177 TMEM230 TMEM231 TMEM245 TMEM25 TMEM266 TMEM33 TMEM38A TMEM43 TMEM51 TMEM65 TMEM70 TMEM94 TMT1B TMTC4 TMX3 TMX4 TNC TNFAIP2 TNS3 TOM1 TOM1L2 TOMM34 TOMM70 TOR1A TOR1AIP1 TOR1AIP2 TOR1B TP53I3 TPBG TPD52 TPD52L1 TPD52L2 TPMT TPP2 TPPP3 TPRG1L TRAF3 TRAF6 TRAP1 TRAPPC4 TRAPPC5 TRAPPC8 TREX1 TRIAP1 TRIM2 TRIM25 TRIM36 TRIM4 TRIM65 TRMT61B TRMU TRNT1 TRPM3 TRPT1 TRPV2 TSFM TSLIG3C TSPAN14 TSPAN15 TSPAN9 TSPO TSPYL5 TST TSTD1 TTC19 TTC38 TTC39B TTC5 TTLL12 TTYH3 TUB TUBA8 TUBB4A TWF2 TXN TXN2 TXNDC12 TXNDC17 TXNDC5 TXNL4A TXNRD1 TYK2 TYW5 UAP1L1 UBA2 UBASH3B UBE2O UBE2Z UBE3B UBQLN4 UBR7 UBXN2B UCHL3 UFL1 UGDH UGGT1 ULK3 UMPS UNC13C UNC45A UNC5A UPF3A UQCC6 UQCR10 UROD UROS USP39 USP47 USP8 UVRAG VAC14 VAMP1 VAMP5 VAPB VARS2 VAT1 VAT1L VCAN VIPAS39 VKORC1 VPS13A VPS13C VPS33B VPS36 VPS4A VPS50 VSNL1 VSTM2A VTA1 VWA5A VWA7 VWA8 WARS1 WARS2 WASHC2C WASHC4 WBP2 WDFY1 WDR17 WDR37 WDR45B WDR47 WDSUB1 WFS1 WIPF3 WIPI1 WIPI2 WWOX WWP2 XPNPEP1 XRCC6 XYLB YARS2 YEATS4 YOD1 YWHAH ZC2HC1A ZC3H7A ZC3HAV1 ZFYVE1 ZMPSTE24 ZZEF1
